Gene lists read by software from the paper's tables and supplementary files (Rummagene). Names were converted to human gene symbols, whatever the organism studied; row order is not kept.

Genes (7): TLR3, IRF3, TBK1, UNC93B1, DBR1, TRAF3, TICAM1
Column: v1.xml-Table_1-Gene

Paper: PMC7739442
